Paper: PMC6393393
Source: Rummagene, which extracts columns of genes from supplementary tables. Genes are given as human symbols even where the study used another organism, and not in the table's order.

Column: fmicb-10-00318.nxml--Genes
Caption: 5.0 software. The functions, names and primer information of these genes were provided in **Table 2**  Information of primers for qRT-PCRC2C3C7SLC40A1SLC31A1CLCN2SLC26A3PAT1MCT1CLDN1CLDN4OCLNZO1CDH1DSG2ACTBGAPDH
Genes (14): ACTB, C2, C3, C7, CDH1, CLCN2, CLDN1, CLDN4, DSG2, GAPDH, OCLN, SLC26A3, SLC31A1, SLC40A1
